Gene lists read by software from the paper's tables and supplementary files (Rummagene). Names were converted to human gene symbols, whatever the organism studied; row order is not kept.

Genes (7): F3, ATP5PF, F5, F9, F7, F2, F8
Column: main.nxml--Formulation_code
Caption: % and 8 % and surfactant:oil ratio (1:1, 2:1 and 1:2) was investigated ( **Table 1**)  Formulation code, composition and physicochemical properties of different prepared TSIIA-NEsF1F2F3F4F5F6F7F8F9

Paper: PMC9466291
